Paper: PMC13518126
Source: Rummagene, which extracts columns of genes from supplementary tables. Genes are given as human symbols even where the study used another organism, and not in the table's order.

Column: DataSheet1.docx-2-symbol
Genes (51): AGBL4 ATP5MJ C8orf88 CADM2 CELF4 CHRNA3 CHRNB4 CNNM2 CRYBA1 CSMD3 CYP2A6 DBH DCC DRD2 ELAVL4 FADS2 FAM163B FBXW10 FOXP2 FYN GALNT16 ICA1L IGF1R JADE2 LINGO1 MAD1L1 MAML3 MDFIC NCAM1 NRXN1 NUCB2 PBX3 PDE1C PRKD1 PTPRF RASGRF1 RBMS1 SCAI SEMA6D SMYD4 SORCS3 TCF4 TENM2 TMEM64 TRIM8 TTC27 VPS33B XPO1 ZFAND6 ZNF430 ZNF804A

Column: DataSheet1.docx-3-symbol
Genes (100): ACTR1A ADAD1 ADAMTS7 ADAMTSL2 AGBL4 ANKRD7 ARL3 BIRC6 BLTP1 CADM2 CAMKV CARF CELF4 CHRNA3 CHRNA5 CHRNA6 CHRNB4 CNNM2 CSMD3 CTTNBP2 CYP2A6 DAG1 DALRD3 DCAF5 DCC DRD2 ELAVL4 FBXW10 FHL2 FOXP2 GALNT16 GAPVD1 GPX1 HOOK3 HSPA5 HYKK ICA1L IHO1 IREB2 JADE2 KDM4A KLHDC8B LINGO1 MAD1L1 MAML3 MAPKAP1 MDFIC MON1A MORF4L1 MYO18A NAA38 NBEAL1 NCAM1 NECAB1 NLRC4 NT5C2 NUCB2 NUFIP2 P4HTM PBX3 PDE1C PIK3C2A PIP4P2 POTEA PPP6C PRKAR2A PRKD1 PTPRF QRICH1 RABEPK RBM5 RBM6 RBMS1 RHOA SCAI SEMA3F SEMA6D SERPINF1 SLC25A20 SLC30A6 SMYD4 SORCS3 SPAST SRD5A2 ST3GAL3 SUFU TAF5 TCF4 TENM2 TGFBRAP1 TRIM8 TSLIG2 TTC29 USP34 VPS33B WDR12 XPO1 ZFAND6 ZNF430 ZNF804A

Column: DataSheet1.docx-4-Gene_Symbol
Genes (6): ADAMTS7 CLPTM1L HYKK IREB2 MORF4L1 PSMA4

Column: DataSheet1.docx-5-Gene_Symbol
Genes (17): ADO ARID5B AS3MT CUEDC2 HSPA5 MDFIC NT5C2 PBX3 PIK3C2A PPP1R13B PPP6C TGFBRAP1 TRAF3IP2 TRIM8 TSLIG2 USP34 VRK2
